Paper: PMC11791207
Source: Rummagene, which extracts columns of genes from supplementary tables. Genes are given as human symbols even where the study used another organism, and not in the table's order.

Column: 41467_2024_55746_MOESM4_ESM.xlsx-Fig_3n-name
Genes (23): CCR6, CD8A, CR2, CD27, VDAC1, ENTPD1, CD4, CXCR3, CD274, CD38, HNF1A, CCR7, TIGIT, XBP1, CCR4, HAVCR2, SLC2A1, OGDH, CD86, CD19, OPA1, CXCR5, CPT1A
